Paper: PMC12485595
Source: Rummagene, which extracts columns of genes from supplementary tables. Genes are given as human symbols even where the study used another organism, and not in the table's order.

Column: ol-30-05-15283.nxml-Table_I-Unnamed_0
Genes (6): CDKN2A, CFHR3, CYP2C9, GAPDH, HMGB2, JPT1
